Source: Rummagene, which extracts columns of genes from supplementary tables. Genes are given as human symbols even where the study used another organism, and not in the table's order.

Genes (5): PKD2 TRPA1 TRPM8 TRPV1 TRPV4
Column: v1.xml-TABLE_2-Channel

Paper: PMC13796849
